Paper: PMC11500072
Source: Rummagene, which extracts columns of genes from supplementary tables. Genes are given as human symbols even where the study used another organism, and not in the table's order.

Column: Datasheet1.xlsx-Table_S1-Unnamed_1
Genes (23): CCL2, CCL27, CCL5, CCL7, CSF1, CSF3, CXCL1, CXCL9, HGF, IL10, IL13, IL17A, IL18, IL2, IL4, IL5, IL6, IL7, IL9, KITLG, MIF, TNFSF10, VEGFA

Column: Datasheet1.xlsx-Table_S2-Table_S1_Instrumental_variables_used_in_MR_analysis; Datasheet1.xlsx-Table_S3-Table_S2_The_F-statistic_of_instrumental_variables; Datasheet1.xlsx-Table_S4-Table_S3_Full_result_of_MR_estimates; Datasheet1.xlsx-Table_S5-Unnamed_1; Datasheet1.xlsx-Table_S6-Unnamed_1
Genes (25): CCL2, CCL27, CCL5, CCL7, CSF1, CSF3, CXCL1, CXCL8, CXCL9, HGF, IL10, IL13, IL16, IL17A, IL18, IL2, IL4, IL5, IL6, IL7, IL9, KITLG, MIF, TNFSF10, VEGFA
